Paper: PMC12449247
Gene lists read by software from the paper's tables and supplementary files (Rummagene). Names were converted to human gene symbols, whatever the organism studied; row order is not kept.

Column: btaf477_supplementary_data.pdf-1-Gene
Genes (13): ASXL1, DNMT3A, EZH2, FLT3, GATA2, IDH1, KIT, NRAS, PTPN11, TET2, TP53, U2AF1, WT1
